Paper: PMC13756970
Source: Rummagene, which extracts columns of genes from supplementary tables. Genes are given as human symbols even where the study used another organism, and not in the table's order.

Column: 13073_2026_1760_MOESM2_ESM.xlsx-Table_S1-Unnamed_1; 13073_2026_1760_MOESM3_ESM.xlsx-Table_S2-Unnamed_1
Genes (53): MLX, RAB18, NFAT5, NDFIP1, IKZF2, WFS1, HHEX, CDKN2B, FTO, AOAH, SEC24B, KCNK17, TCF7L2, SLC30A8, DIO2, RAB11FIP4, LINGO2, ACAP2, MC4R, ANKRD55, SIX3, IL2RB, CDKN1C, PSMD4, HAS2, LPL, CCDC88C, DLGAP1, KCNJ2, KCNQ1, PDCD7, CCDC91, SPC25, HNF1A, CCND1, FREM2, TPSD1, ZNF385D, SLC26A4, GRID1, IGF2BP2, ANKRD7, CCDC174, ALPK2, CDC123, MEIS1, MAJIN, TRPM8, CDKAL1, DOP1A, WDR11, NDST1, TNC

Column: 13073_2026_1760_MOESM2_ESM.xlsx-Table_S4-Unnamed_5
Genes (22): SND1, SHISAL1, ITGBL1, OLIG3, NRG3, NACC2, HHEX, GAS7, CDC123, TDRD3, SPOCK3, NCKAP1L, CACNA1B, KIF6, CAMTA1, PAX4, SCARA3, ZNF800, KCNQ1, TLL1, CDKAL1, PCGF3

Column: 13073_2026_1760_MOESM2_ESM.xlsx-Table_S20-Unnamed_12; 13073_2026_1760_MOESM3_ESM.xlsx-Table_S25-Unnamed_10
Genes (22): APOBEC3C, SLC6A5, ASAP1, CAMTA1, MAS1L, NRAP, DRAM1, ARHGAP10, AGBL1, C1GALT1, PCGF3, ZNF800, KCNQ1, HEBP1, MYCBP2, OLIG3, CDC123, GALNT15, VPS13D, LSAMP, NTM, ARL4C

Column: 13073_2026_1760_MOESM2_ESM.xlsx-Table_S22-Unnamed_11; 13073_2026_1760_MOESM3_ESM.xlsx-Table_S27-Unnamed_9
Genes (16): CDKAL1, ITGBL1, ARHGAP10, PCGF3, PAX4, KIF6, TDRD3, GAS7, OLIG3, KCNQ1, NACC2, NRG3, NCKAP1L, SCARA3, TCEA3, TRPC6

Column: 13073_2026_1760_MOESM3_ESM.xlsx-Table_S5-Unnamed_5
Genes (18): NACC2, SCARA3, HHEX, CDC123, CDKAL1, TDRD3, ITGBL1, PCGF3, PAX4, TLL1, KIF6, CAMTA1, GAS7, KCNQ1, OLIG3, SHISAL1, NRG3, NCKAP1L
